Source: Rummagene, which extracts columns of genes from supplementary tables. Genes are given as human symbols even where the study used another organism, and not in the table's order.

Genes (7): CBX1, HES6, KIT, KITLG, MAP1B, MARCKS, MLLT11
Column: 41598_2024_80858_MOESM2_ESM.xlsx-Table_S1-Table_S1_Instrumental_Variables_included_in_Mendelian_Randomization; 41598_2024_80858_MOESM2_ESM.xlsx-Table_S3-Unnamed_1

Genes (7): BEX3, CBX1, HES6, KITLG, MAP1B, MARCKS, MLLT11
Column: 41598_2024_80858_MOESM2_ESM.xlsx-Table_S2-Unnamed_3

Paper: PMC11603196
